Paper: PMC5517520 (part 2 of 64)
Source: Rummagene, which extracts columns of genes from supplementary tables. Genes are given as human symbols even where the study used another organism, and not in the table's order.

Column: 41598_2017_5960_MOESM4_ESM.xlsx-Supplementary_Table_4-Unnamed_86
Caption: kinase substrates from PhosphoSitePlus6, we generated high, medium and low stringency consensus motifs for 3**4**  Supplementary Table 4
Genes (183): SMTN, SYNPO2, ZNF335, ZNF574, PPP1R3F, RGL3, PRKCE, BTBD1, TNRC18, ZBTB4, LRRK1, CSNK2A3, MAPT, LYSMD2, PER1, GPHN, SERTAD4, MCM3AP, ESAM, DOK2, SQSTM1, GAREM2, CENPV, PRR12, GRB10, DUSP8, JPH3, COL27A1, MGA, NCCRP1, NKX6-1, SYNPO2L, CADPS2, KHNYN, MCTP1, SHANK3, ZEB1, KMT5C, TSC22D4, EPN1, COL22A1, BSN, HRH3, PCNX3, KDM6B, SEZ6L2, COL11A1, MAP2K4, TOGARAM1, ERC2, ARHGAP44, CBFA2T3, POU2F1, PCSK1N, IRS2, MED14, POM121C, NFRKB, POM121, FAM149A, MYPOP, SHD, FAM110D, DOCK1, ZNF318, MIPEP, SALL3, KDM4D, MYO15A, FHIP1B, COL6A1, TMEM245, PRR36, MAP4, ARHGEF1, COL2A1, SH3BP1, INPP5J, NYAP2, IRX5, CENPA, VPS37C, PPP4R3A, COL12A1, PRKD2, CHD4, GPATCH8, JMY, EIF5, TMEM278, RNPS1, PDLIM2, COL19A1, USP31, ATN1, COL18A1, DYRK1A, ADAMTS7, COL4A5, COL4A3, PABIR2, ADGRL3, SRRM1, FAM117A, COL16A1, NKX1-2, DCST2, RLIM, KRTAP4-16, TNFSF9, OTOP1, PPP2R3A, BRSK1, TNKS, KCNJ14, RERE, MAP3K10, PIM2, PTPRD, CAMTA2, KCTD2, ATP2B2, SCAF1, ZIC5, CACNA1A, BCL9, CSNK2A1, CABP4, KLHL1, COL5A2, ZC3H4, COL14A1, THBD, ZNF469, CAMKK2, MICALL2, C1orf159, SPATA18, ARHGEF40, MRTFA, ANKRD13B, ARAF, FBXO46, COL7A1, NOTO, DBX1, COL4A1, ARID4B, MAP1B, MAP3K6, DBP, SNX11, PAPPA, USP26, KMT2B, PHLDB1, DCLK1, AMOT, ACR, AGBL5, MUC16, RHOV, SRRM4, ANKRD34A, SHANK1, DDX31, VWA5B1, SPRED3, FNBP4, CASC3, PLEKHG5, PPRC1, CEP164, CADPS, BAZ2B, NSMCE4A, CNTNAP1, IDUA, SRSF1, EML3, NEDD4L, BCLAF1, ATF5

Column: 41598_2017_5960_MOESM4_ESM.xlsx-Supplementary_Table_4-Unnamed_87
Caption: kinase substrates from PhosphoSitePlus6, we generated high, medium and low stringency consensus motifs for 3**4**  Supplementary Table 4
Genes (126): ZC3H8, IGF1R, SRSF8, H3-5, ARHGEF40, H3-4, ZFPM1, CELSR3, CCND1, GYS1, PPIP5K1, ATP6V1A, CELSR1, LYSMD3, BCL11B, ROBO4, MYLK, ZIC5, ARAF, SHISA5, BCAS3, FBXL19, ZNF280C, PITRM1, RGL3, CDH22, CYREN, CHID1, FREM3, NUP214, SGIP1, BCL11A, RTN4, KAT6B, ZBTB21, FOXI3, ECM1, RIMS2, BAZ1A, SH3BP4, NR2C2, PKMYT1, CLIP2, H3C15, LARP7, MAP1A, PARG, CDK13, ZNF185, CCSER2, ACAA1, VWDE, PLXNA2, DEDD, NKX3-1, CDKN1A, LEMD3, ITIH4, DYRK1B, VASN, DOCK2, SPHK2, SF3B1, ARHGAP21, MOCS2, SKIL, SYCP2, ASH1L, LCN12, OPA1, MICALL2, PTPRN, AXL, FAM199X, ID2, SLC17A5, TACC1, SOX12, FRMPD3, ZCCHC10, BLOC1S3, SIRT1, WIPF1, XPC, KANK4, SEC14L1, NACAD, MAP3K11, DST, SZT2, PKHD1L1, CRAMP1, TANC2, UBE3C, HDAC4, SHANK1, CLSTN3, SRRM2, ATRX, CDKN1B, PACS2, PPIP5K2, MLLT10, PRR30, GJA1, H3C1, HNF1A, HDAC9, SNCA, CNOT12, LDLRAD2, MAP3K4, KANSL3, MMEL1, MDC1, HDAC5, CIART, SOX3, HNRNPA1L2, ZSCAN5A, H3-7, HS1BP3, H3-3A, AMDHD2, FRMPD4, AJUBA

Column: 41598_2017_5960_MOESM4_ESM.xlsx-Supplementary_Table_4-Unnamed_88
Caption: kinase substrates from PhosphoSitePlus6, we generated high, medium and low stringency consensus motifs for 3**4**  Supplementary Table 4
Genes (15): RRP1, INSM2, PPP1R37, EMILIN1, TBX18, KLF16, IRF2BP2, GPR153, SAPCD1, PROSER3, SRRM1, MAPT, UMODL1, DYRK2, TMEM127

Column: 41598_2017_5960_MOESM4_ESM.xlsx-Supplementary_Table_4-Unnamed_89
Caption: kinase substrates from PhosphoSitePlus6, we generated high, medium and low stringency consensus motifs for 3**4**  Supplementary Table 4
Genes (9): AKT1S1, H3-5, H3-4, H3C1, H3-3A, DYRK3, CREB1, H3-7, H3C15

Column: 41598_2017_5960_MOESM4_ESM.xlsx-Supplementary_Table_4-Unnamed_90
Caption: kinase substrates from PhosphoSitePlus6, we generated high, medium and low stringency consensus motifs for 3**4**  Supplementary Table 4
Genes (145): SORCS1, TOX2, PLEKHA4, PAPPA2, NAF1, NPR2, HUWE1, DSPP, ADGRA2, FOXE3, ZFP36L2, FHIP1B, CUX2, AKAP13, RCSD1, EEF2, JMY, BCLAF1, ASCL4, TTC9B, SH2B1, GRAMD1A, IL21R, BEND3, TNKS2, PCDHB13, LMF1, MTNAP1, SHOX2, DNPEP, KMT2D, ZNF106, CHD5, SCRIB, GTF2F1, SPATA18, ASXL2, PPP1R13L, MEGF10, SOBP, PIP5K1C, VSIG10L, SBK3, PCDH12, FOXK2, PYCR2, OTUD7B, STK36, C1orf35, ESPN, PCDHB15, USP35, SRRM2, PCDHB14, CNGB1, GCC1, APOB, TNRC18, BCAS1, MTSS2, AGRN, PHLDB2, PHF1, IBA57, NFE2L1, SETD5, CD1D, AGAP2, GOLGA1, ANK2, WASHC2C, SLC39A4, PLCB1, VSIG10, SRRT, POLR3D, DNALI1, SHH, GAK, IER2, PLEKHH1, BSN, PCOLCE, PARM1, HSPA4, TBC1D16, TRIM6-TRIM34, CIB2, WDR90, CCDC88C, MAP1S, SIPA1L3, TG, NUFIP1, DACT3, NOL9, PREX2, TP53TG3, CRACDL, MFSD2A, BAZ1B, CLPTM1L, SRSF8, DMKN, ADGRF3, PCDHB10, USP5, TNS3, ARID4A, SCARF2, SCAND1, NUMB, COL14A1, OTUD7A, SNX21, TPD52L2, GPR153, GOLGA3, CHTF18, EEF2K, SETD1B, IL17RA, MECP2, PCDHB8, NCBP3, ZC3H7B, TTN, MOV10L1, CREBBP, CCDC40, ARID4B, GMIP, ARHGEF17, COTL1, MICAL3, PCDHB9, PROSER1, TRIM34, TPRN, CLEC11A, PSRC1, UNC13C, CSPG5, ERCC4, TSPOAP1

Column: 41598_2017_5960_MOESM4_ESM.xlsx-Supplementary_Table_4-Unnamed_91
Caption: kinase substrates from PhosphoSitePlus6, we generated high, medium and low stringency consensus motifs for 3**4**  Supplementary Table 4
Genes (6): EPHB1, EPHA5, EPHA6, EPHA2, EPHA4, EPHA3

Column: 41598_2017_5960_MOESM4_ESM.xlsx-Supplementary_Table_4-Unnamed_96
Caption: kinase substrates from PhosphoSitePlus6, we generated high, medium and low stringency consensus motifs for 3**4**  Supplementary Table 4
Genes (138): MRC2, SERTAD4, EP300, ATF5, EPAS1, HES3, AGGF1, BRSK1, INPP5J, MAPK3, NR4A3, NCKAP5L, LMTK3, PRDM2, KDM2B, TMEM245, FBH1, KRTAP4-16, ASTN2, EPOP, SSTR1, TEF, MUC3B, ZEB1, MUC2, TICAM1, ISL2, KCNJ14, SIX5, PDHX, POU2F1, CCDC187, MUC7, HUWE1, ZDHHC18, KLF4, KLRG2, MUC6, CCDC88C, SEZ6L2, TAMALIN, PLEKHA4, TAF6, PROSER1, UTF1, PRR14, SSC5D, MRTFA, NCCRP1, PPP2R3B, ADGRF3, STARD8, COL28A1, RSPH4A, RLIM, BTBD1, SH3BP1, ANKRD13B, MYO15A, TBX15, ZIC5, ISCU, ZBTB4, AJM1, ZNF526, PITPNC1, KLHL1, CBFA2T3, LAMA4, CCDC102A, ACR, BAZ2B, NOCT, PHOX2A, FAM181B, SRRM4, ASIC3, PRKD2, C4orf46, CABP1, PHF1, NKX6-1, RNF215, SHANK3, ICE1, SCAF1, SAMD4A, MAP3K10, MAST3, PODXL, VWCE, PKDCC, PPP1R18, WIPF3, ZC3H13, OTOP1, SPATA31E1, KIF26B, BRAF, SYMPK, SMTN, NYAP2, GRB10, WNK2, MNT, SREBF1, CDT1, SIX2, SHE, PPP1R37, SLC16A11, ZNF703, CNGB1, TNKS, MUC5B, IGSF9, EGLN2, ESPN, TEX264, USP31, NOTCH4, S1PR5, FOXJ1, DNAJC30, COL18A1, MUC4, PRR36, CTTNBP2NL, PKN1, HS3ST4, TAF3, TCF23, TSC2, INCENP, ARHGAP44, MIDN, TBX2, GPHN

Column: 41598_2017_5960_MOESM4_ESM.xlsx-Supplementary_Table_4-Unnamed_97
Caption: kinase substrates from PhosphoSitePlus6, we generated high, medium and low stringency consensus motifs for 3**4**  Supplementary Table 4
Genes (132): INHBB, SRPK3, COL2A1, RLIM, TPRN, COL4A3, KIF21A, MUC16, GALNT12, PNPLA1, BRSK1, ARHGAP33, EN1, ESPN, GPATCH8, MIXL1, MIDN, PIANP, MAPK1, COL18A1, ZBTB45, PPP1R37, PACS2, PRDM2, ADRA2C, COL16A1, CDT1, SHANK3, PRKD2, C6orf132, ZEB1, OTOP1, FAM53A, SCAF1, NAV1, CACNA1H, IGF2BP2, IER5L, ZSWIM6, MUC5B, COL7A1, HCN2, KLF4, CELSR1, AR, PPP1R18, GLCCI1, CNGB1, TSC2, ATG4D, AHCTF1, PHF2, KMT2D, CELF2, CUX1, HS3ST4, DUSP8, ANKRD13D, SHANK1, CTTNBP2NL, POU2F1, UBE4B, NFATC4, FGF5, SERTAD4, PPP2R3B, PKDCC, PLEKHA6, SSTR1, SSC5D, KRTAP4-16, AGGF1, ZIC5, SRCAP, ISCU, EML3, TMEM245, NCKAP5L, ZMYND15, MRTFA, ASAP3, MYO15A, HRH3, SYMPK, PPP4R3A, ATXN2, SOCS1, TNKS, THBD, GPR62, EPAS1, COL4A1, CCDC102A, KANK2, PRR14, PRR36, PHOX2A, NXF1, NRG3, GBF1, MAST3, PABIR2, TICAM1, FOXA3, SEZ6L2, GPHN, ACR, KLHL1, BRAF, NKX6-1, MAP3K10, KIF26B, TCERG1, NHSL3, SMTN, PODXL, PXK, MNT, ZNF526, SH3BP1, ZNF775, RALGDS, SREBF1, RNPS1, PHF1, BSN, SRRM4, KMT2B, BIN2, ZC3H4, DRD4, ZBTB4

Column: 41598_2017_5960_MOESM4_ESM.xlsx-Supplementary_Table_4-Unnamed_99
Caption: kinase substrates from PhosphoSitePlus6, we generated high, medium and low stringency consensus motifs for 3**4**  Supplementary Table 4
Genes (23): NKX6-1, NFE2L1, PPP1R37, MAPK7, ARPP21, SCAF1, EGR1, ARID1A, GORASP1, CIC, IRS2, POLR2A, ZBTB4, PACS2, RPRD2, RANBP9, NIPAL2, EFS, KLHL1, SHE, AP2A2, GAS2, PRDM2

Column: 41598_2017_5960_MOESM4_ESM.xlsx-Supplementary_Table_4-Unnamed_100
Caption: kinase substrates from PhosphoSitePlus6, we generated high, medium and low stringency consensus motifs for 3**4**  Supplementary Table 4
Genes (34): SFSWAP, INSM1, PPP1R15A, MTTP, ADAMTS14, GRID2IP, FGD1, TSPY10, SZT2, PRR13, PAK1, TSPY3, SVIL, EMILIN3, UBXN7, MAP2, ERI1, PDE8B, TSPY9, STH, CCDC187, ZC3HC1, CEP55, MAPK15, SCN3A, ZNF862, JUN, TIGD5, TSPY1, PIGR, SNX17, JUNB, TSPY2, TSPY4

Column: 41598_2017_5960_MOESM4_ESM.xlsx-Supplementary_Table_4-Unnamed_104
Caption: kinase substrates from PhosphoSitePlus6, we generated high, medium and low stringency consensus motifs for 3**4**  Supplementary Table 4
Genes (5): DPYSL2, NSF, BCR, FES, DPYSL3

Column: 41598_2017_5960_MOESM4_ESM.xlsx-Supplementary_Table_4-Unnamed_107
Caption: kinase substrates from PhosphoSitePlus6, we generated high, medium and low stringency consensus motifs for 3**4**  Supplementary Table 4
Genes (6): CTNNB1, RPS6KA3, STAT1, JUP, PTEN, FGFR3

Column: 41598_2017_5960_MOESM4_ESM.xlsx-Supplementary_Table_4-Unnamed_108
Caption: kinase substrates from PhosphoSitePlus6, we generated high, medium and low stringency consensus motifs for 3**4**  Supplementary Table 4
Genes (7): HCLS1, FGR, COL11A2, CSNK2A3, PTK2, CSNK2A1, ACO2

Column: 41598_2017_5960_MOESM4_ESM.xlsx-Supplementary_Table_4-Unnamed_111
Caption: kinase substrates from PhosphoSitePlus6, we generated high, medium and low stringency consensus motifs for 3**4**  Supplementary Table 4
Genes (8): RNF128, NAP1L5, GALNT7, FAM131B, FYN, USP4, CD19, KCNB1

Column: 41598_2017_5960_MOESM4_ESM.xlsx-Supplementary_Table_4-Unnamed_114
Caption: kinase substrates from PhosphoSitePlus6, we generated high, medium and low stringency consensus motifs for 3**4**  Supplementary Table 4
Genes (129): DCAF8L2, CLASRP, GPALPP1, MEIOSIN, DCAF5, SDE2, NRG2, CHD8, INSM2, SNAPC4, TNRC18, ZBTB4, PPRC1, UBTF, SOX12, JMJD6, SETD2, BRDT, ZNF865, KCNMA1, TSHZ3, LOXHD1, IRF2BPL, RLIM, PNISR, TTLL7, NPHP1, ANKRD11, ACIN1, RALBP1, NOL4L, MLLT6, PPIG, PNN, AP3B1, PPP1R12B, ZRANB2, MLLT3, MDN1, CHD9, CTDP1, BLTP1, FAM133A, HEG1, NAF1, MEPE, FBXL19, MBTPS2, AP3B2, SIX4, TMEM40, UBE2E3, AMBRA1, SETD1A, BRD2, GANC, DSPP, GTF2F1, RTF1, CALCOCO1, SHQ1, SRRM2, MEX3B, BRD4, KATNB1, GRK2, AFF3, BRPF1, ZDHHC7, JCAD, NKAP, ANKRD17, NOLC1, NKTR, MDM4, EAF2, AFF1, ARID4B, EVA1A, FAM133B, MUC17, NAV3, GPATCH1, MAGEB16, AFF2, SKIDA1, SACK1D, CDCA7L, ARHGAP33, EDC4, GTF2IRD1, NIPBL, ZCCHC10, CHD2, TRIM44, UTP25, RNPS1, SPEN, SETD1B, CWF19L2, OLIG1, NAP1L3, ARL6IP4, FHOD1, PPP1R26, CBX2, LMTK1, EAF1, BRD3, MYO9B, UBR5, ASPH, FAM193B, CIRSR, BCL6B, NFE2L1, EBNA1BP2, VPS35L, ASXL2, KMT2A, HDGFL2, CAVIN4, DACH1, CHD1, CWC22, TCOF1, AFF4, IBSP, FAM193A

Column: 41598_2017_5960_MOESM4_ESM.xlsx-Supplementary_Table_4-Unnamed_115
Caption: kinase substrates from PhosphoSitePlus6, we generated high, medium and low stringency consensus motifs for 3**4**  Supplementary Table 4
Genes (6): GRK3, CEP350, MUC19, GRP, CGNL1, CCNL1

Column: 41598_2017_5960_MOESM4_ESM.xlsx-Supplementary_Table_4-Unnamed_116
Caption: kinase substrates from PhosphoSitePlus6, we generated high, medium and low stringency consensus motifs for 3**4**  Supplementary Table 4
Genes (374): KLHL34, FAM111B, DNAH10, CCNO, ARHGEF26, SEMA4C, CHRNA3, TMEM203, MAPKAP1, ZGRF1, MBOAT1, LILRB3, RARS2, CDHR2, CDH20, ARMCX2, SP6, NPHP3, NAA25, KIF5A, NOMO3, EPHX3, POLA1, TSNARE1, MYH2, ERAL1, THOC2, RBM44, FHOD3, RASEF, SEMA3B, PALB2, TESPA1, SRF, GUCY1A2, EBNA1BP2, RUNDC1, GCC2, UBR4, ANAPC1, DRD3, NOMO2, APOB, KMT2C, PKN2, CDC23, ZNF804B, ANKRD12, PANK4, MMRN1, ZBED5, APOBR, NAV2, KCNIP4, QSOX1, SEC23IP, PIF1, CCM2, TTN, ARSL, CGREF1, SSH3, ZNF644, CPLANE1, SLC7A14, NCOA3, ZNF845, RTTN, KIF3C, BAZ2B, CUL1, DNAI7, ANO3, UCHL3, NCAPD3, PDSS2, TBX20, NBAS, MKI67, MYH15, TMEM216, CEP250, GPC5, SERPINA11, KIAA0825, CCL16, PLXNB2, BIRC6, FBXW10, NKAPD1, B3GALT4, DDHD1, SIKE1, BRF2, ANKRD30A, ADGRF4, SBF2, DRD1, EVI5, GGA3, NHERF1, MIER3, ZNF214, ARHGAP35, LDB2, LILRB4, FAM216A, PCDHB11, AGAP2, GHDC, GLRB, KCNH7, GOLGA8B, RGL3, GBA1, IGDCC3, WDFY4, PCNX3, GOLGA8A, RPL22L1, SFTPB, CDK5RAP3, TTC21B, IKBKB, ENTREP1, MYH9, RASAL3, OR14A2, ARID1B, MBOAT2, MTPAP, CGN, WDR49, ARID1A, VPS35, BCL2L13, RIPOR1, CDK17, FMNL3, CCT2, TRIM13, SYNJ2, UPF3A, GADD45GIP1, RAPGEF2, ARMC6, TMEM131, GABRG1, ZEB2, CEP290, LILRA4, PLEKHA4, USP7, CCNDBP1, E2F7, MYH4, CTBP2, SPHK1, AKAP10, KCTD17, WDR81, ZUP1, SMPDL3A, SMPD4, PLA2G10, ATRIP, RIBC1, ERC1, NCAPH, EEFSEC, ATF3, SLC50A1, CCDC14, DUOX1, GPR33, SLC46A1, MPPE1, AKAP14, FRMPD4, GRK5, MYH14, UBFD1, SPATA31F1, RNFT2, RNF40, IRGC, OR8K5, UTRN, LETM1, RPAP1, PSTPIP1, PDGFRA, EXTL1, LRRC9, PPP1R12C, KCNMB4, S100A14, LILRA2, ABCC5, PGBD5, SAFB, CTLA4, CPSF1, SLC44A5, PINX1, HTRA2, ACSL4, DRG1, BRSK2, UTP20, ESRP1, TDRD6, ARMC8, FAM184A, SEMG2, REPS2, CACNB2, METTL22, CEP68, DNAJA1, LILRB5, ROCK2, YIPF2, APLP2, RDH13, UBE4B, BRSK1, UBN1, LRRC25, C4orf50, NOMO1, TMEM232, MGST2, ZBTB40, COL1A1, MACF1, ADAM30, MYBPC2, RFC1, TENM3, TRHDE, USF3, RBP3, TELO2, GABRG2, CEP112, ACSM2A, HPS1, UNC13B, PPARGC1A, B3GLCT, DSG2, LRRCC1, MROH1, MYH8, TMEM109, MYH3, MYH13, ANKRD24, DYNLT4, FANCD2, ZFYVE9, PSMG1, BDKRB2, NPHP4, GRK6, PSMD7, SCN10A, SMC5, MYH1, ALDH1A1, HS6ST2, FSTL5, GDF11, PLIN2, BCL10, FMN1, RSPRY1, CCDC144A, WASHC4, GOLGB1, DSC1, ZNFX1, HTR4, MTRR, ANKRD30B, CCDC8, PTH1R, HDX, GZMA, FSCB, ZNF236, HMMR, LILRA3, MAP2K5, TRPM1, SLC12A2, ZNF318, CCDC57, CRYBG3, SEH1L, ITGB4, LILRA1, FGD1, ITIH6, SLMAP, EML5, TMEM72, TEX2, HEY1, MEI1, DCUN1D5, GRK4, NSD1, MRPS28, MSH2, LILRB1, PTK2B, TSC22D2, METTL25, ERICH3, MYH11, PAK5, CNOT12, CAND2, B3GNT5, SHC4, TYMP, IFI44, MDN1, LRRIQ4, PARP14, MPL, DDX21, CCNG2, LILRA6, BSN, CALCOCO2, TMC3, DOCK5, SART3, SYNE1, AKAP13, TENM1, SMARCA2, ABCA2, IGFBP1, ANXA5, LILRB2, WBP11, SLC30A1, DGKD, PCDHGC5, PCARE, BRD10, MYO10, DYNC2H1, YLPM1, SIRPB2, SLC31A1, SH3GLB1, IFNAR2, DCAF6, BARD1, TM9SF4, NPAS2, KSR1, ANTXRL, HOOK2, INPP5D, EIF2B1, NOG, EZR, ACSM2B

Column: 41598_2017_5960_MOESM4_ESM.xlsx-Supplementary_Table_4-Unnamed_118
Caption: kinase substrates from PhosphoSitePlus6, we generated high, medium and low stringency consensus motifs for 3**4**  Supplementary Table 4
Genes (253): WASHC2C, ARFGAP1, KRT6C, TLX1, SP8, POM121L2, RUSF1, PKNOX1, OR2AT4, LHX5, UPP1, CPLANE1, ZNF106, C2CD2L, SCN3A, SSH2, TMEM131, BLNK, LAD1, DHX9, INTS12, NF1, SLC26A6, KRT10, TSHZ3, TMEM117, PAOX, TBL1Y, SLC8A1, KRT6B, GPATCH4, COL4A6, SYNGAP1, ACO2, AKAP13, TMEM26, GJA3, ANKRD26, GAS2L2, SLC6A15, MYO18B, RALGDS, AFF1, SOX6, BIVM-ERCC5, CD207, OSBP2, SRPK3, TARDBP, ATXN7, DNAJC8, BRD2, PPIF, DNM2, NKTR, RFX7, PCDHGA12, SCAF1, PIAS4, CEBPB, QSOX1, IGF1R, NUFIP2, NPRL2, MUC16, SREBF1, ANKHD1, SIGLEC12, BTBD9, LUZP1, DDHD1, ZCCHC10, PRCC, STXBP5L, RPGR, MUC19, OR51A2, PAH, GFY, PRSS16, PGBD3, LRFN2, HIVEP3, SOWAHA, KIAA1549L, SRP68, ZIC2, TBC1D1, CD84, CCDC144A, KRT6A, LTB4R, ANK3, SHC1, IPCEF1, ZBTB10, CCDC106, HYAL1, CNTNAP3, MAP4K4, TENT4A, VPS13B, HNRNPA0, FAM120C, SPTBN1, EFCAB14, LRRC8A, TRAPPC9, PCDHB2, API5, TOMM70, SLCO3A1, COG7, SP4, ZBTB49, CTNNB1, GOLGA7B, CENPO, AFAP1, CNTNAP3B, NFATC4, ZC3H12C, SACK1B, FLNB, EIF2AK2, ONECUT3, SEC31B, ABCF1, IMMT, NRP2, LRCH3, FAM194C, FOXO3, TRAK2, MYL3, WASHC3, CIC, EMILIN1, HECTD1, CORO6, CTBP1, AKNA, URB2, STAT2, CLASP2, GRK5, PRMT2IP, PCDHB6, KLC4, HP1BP3, KCNN2, EPB41L2, CAPN15, PTPRD, HIC1, CACNA1I, CASS4, CITED2, PKN1, LRCH1, MMP27, CRELD2, MAST4, AP4M1, ADRM1, ARMC8, TLN1, LYSMD2, KRT2, PCNX4, ANK2, ZBED5, NCOA3, CCDC30, VSX1, C10orf67, POGZ, POTEA, KIAA0513, ICE2, RNF111, ADRB2, ZNF577, CXCR4, RFTN2, DYNC1LI1, CLPX, COL9A1, YWHAG, KIAA0319, GRK6, DCDC2, AGBL5, CARMIL1, FOXA1, MTNAP1, PPHLN1, KRT5, OCLN, DACH1, TSC2, NCOA2, CIP2A, EPB41L5, FAM217B, ARHGAP22, OR13F1, FOXP4, SFT2D3, ETFA, OR8G3, AAK1, MAPRE2, MAP3K1, C2CD5, BLTP3B, SCN2A, NKAPD1, ZNF644, VCP, TICRR, MYT1, REXO1, KRT1, BRD3, TUT7, INA, EVL, ADGRG2, BLOC1S3, ZNF281, NHERF1, PRRC2A, MTCL2, BRWD1, CCDC192, PITPNM2, ZWILCH, CKAP4, ERCC5, ARHGEF17, FBXO34, FSIP2, PDZD2, SBNO2, FRMPD3, PCDHGA3, HRNR, CCP110, KIAA1614, MAGI1, FCHSD2, AEBP2

Column: 41598_2017_5960_MOESM4_ESM.xlsx-Supplementary_Table_4-Unnamed_119
Caption: kinase substrates from PhosphoSitePlus6, we generated high, medium and low stringency consensus motifs for 3**4**  Supplementary Table 4
Genes (77): FAM53A, ADRM1, MYO15A, CREM, PPP4R3A, KLHDC7B, SRCAP, PRAG1, NEFH, CARMIL1, SCAF1, GSK3A, CEP68, CBX2, CNGB1, PRRC2C, COL2A1, CLASRP, HOXB2, RNPS1, EFS, SSC5D, RBBP6, DMWD, AP4M1, MUC5B, RNF223, KIAA1671, TMEM245, ZBTB4, KLHL1, MYPN, TET3, BAZ2B, LRRK1, ARHGAP27, KAT2A, ARHGAP44, TEF, COL5A2, AMOT, MAPT, COL16A1, COL4A3, BCLAF1, MUC4, INPP5J, BPTF, C2CD4B, CHAMP1, SYNPO2L, SFPQ, OBSCN, ADRB1, SRRM2, CHAF1A, NCCRP1, MUC2, SMTN, CDC42BPG, MAP3K9, TNKS, NCKAP5, CEP164, PAX8, ATXN7, COL7A1, SRRM1, SHKBP1, WNT6, RHOBTB2, COL12A1, TRIM24, PNN, PPP2R3A, CHIC1, ICE2

Column: 41598_2017_5960_MOESM4_ESM.xlsx-Supplementary_Table_4-Unnamed_120
Caption: kinase substrates from PhosphoSitePlus6, we generated high, medium and low stringency consensus motifs for 3**4**  Supplementary Table 4
Genes (30): ATXN2, ZBTB4, SRSF4, ANO8, CIC, SCAF1, SPECC1L, SMTN, ERICH6, EGR1, CEBPB, TMEM245, FAM117B, WIZ, GATA2, KMT2D, POU2F1, NCKAP5L, TBX15, PITPNM1, C6orf132, GPHN, DSP, TRIM28, MUC17, KLHL1, NCCRP1, VAV2, CACNA1A, GSK3B

Column: 41598_2017_5960_MOESM4_ESM.xlsx-Supplementary_Table_4-Unnamed_124
Caption: kinase substrates from PhosphoSitePlus6, we generated high, medium and low stringency consensus motifs for 3**4**  Supplementary Table 4
Genes (11): STAT5B, LCK, SRC, ABL2, ABL1, STAT5A, TXNDC11, LYN, FYN, HCK, YES1

Column: 41598_2017_5960_MOESM4_ESM.xlsx-Supplementary_Table_4-Unnamed_128
Caption: kinase substrates from PhosphoSitePlus6, we generated high, medium and low stringency consensus motifs for 3**4**  Supplementary Table 4
Genes (78): IRX3, MICAL3, SP7, NEDD4L, NKX1-2, SMTNL2, BAZ2B, XPO6, KISS1, KLHL1, ROBO3, SCARF2, SH3BP1, SRRM2, NYAP1, MAP1S, AMHR2, ZBTB4, ATG12, MAST2, DNM3, MUC16, SLC7A4, POLD3, ZNF579, MUC2, RNPS1, PAN3, SSC5D, ZKSCAN2, LRP10, CDIP1, BCORL1, DCLK1, NHS, LYSMD2, RLIM, DUSP7, PHF1, RELL1, NUP214, CTBP1, TNKS, SIX3, CENPV, PPP1R37, MIDN, PRDM6, TCP11L2, SCAF1, CIC, EVC, NACA, MUC5B, PRDM2, HOXC4, AGAP2, PRR12, KAT5, BAHCC1, TMEM132D, MUC12, TMEM245, HEG1, HMGA1, HIPK2, SHANK1, AKT1S1, MATN3, SMTN, HEPACAM, DENND4B, ZC3H4, PPP1R15A, CRYBG3, PRR36, TRIOBP, MUC5AC

Column: 41598_2017_5960_MOESM4_ESM.xlsx-Supplementary_Table_4-Unnamed_130
Caption: kinase substrates from PhosphoSitePlus6, we generated high, medium and low stringency consensus motifs for 3**4**  Supplementary Table 4
Genes (4): LCP2, CARD11, MAP4K1, MAP3K11

Column: 41598_2017_5960_MOESM4_ESM.xlsx-Supplementary_Table_4-Unnamed_134
Caption: kinase substrates from PhosphoSitePlus6, we generated high, medium and low stringency consensus motifs for 3**4**  Supplementary Table 4
Genes (58): GAS2, SREBF1, SF3B2, SYNJ1, DLC1, GPR162, BNIP5, ACAN, PACS2, CD68, PLEKHA7, SCNM1, EPS8L1, LIMD1, C16orf96, NLGN3, CEP170B, PPP1R15A, PLEKHG3, ARHGEF25, LIMA1, CIROZ, CHUK, MAST2, SCN5A, RELA, ATXN1L, CENPVL1, TMEM245, INSM2, CC2D1A, GLIS2, PLCB3, DNAJC17, AXIN1, SPATA6, ZNF703, BAIAP2L2, SMG5, IL21R, PSD4, NUB1, MAST1, TSEN34, PKN2, SLC39A2, ZNF581, SPATC1, ZMIZ1, CITED2, MUC16, ZP1, TMEM201, ZNF503, SRCAP, TAF6, INSYN2B, TASOR2

Column: 41598_2017_5960_MOESM4_ESM.xlsx-Supplementary_Table_4-Unnamed_135
Caption: kinase substrates from PhosphoSitePlus6, we generated high, medium and low stringency consensus motifs for 3**4**  Supplementary Table 4
Genes (6): BMP10, IKBKB, FAM186A, WWC2, WWC3, RELA

Column: 41598_2017_5960_MOESM4_ESM.xlsx-Supplementary_Table_4-Unnamed_137
Caption: kinase substrates from PhosphoSitePlus6, we generated high, medium and low stringency consensus motifs for 3**4**  Supplementary Table 4
Genes (17): PPP1R14C, LYPD3, NACA, PPP1R14A, AKT3, EPB41L2, PPP1R14B, MYL12A, CCR5, SIRAL1, RAI1, MYL12B, MYL9, AKT1, ILK, FAT1, PPP1R12A

Column: 41598_2017_5960_MOESM4_ESM.xlsx-Supplementary_Table_4-Unnamed_138
Caption: kinase substrates from PhosphoSitePlus6, we generated high, medium and low stringency consensus motifs for 3**4**  Supplementary Table 4
Genes (8): INSR, IRS1, IGF1R, NMRAL1, ZFP36L2, ROCK2, IL16, ZNF654

Column: 41598_2017_5960_MOESM4_ESM.xlsx-Supplementary_Table_4-Unnamed_140
Caption: kinase substrates from PhosphoSitePlus6, we generated high, medium and low stringency consensus motifs for 3**4**  Supplementary Table 4
Genes (587): MAMSTR, SETBP1, NKAP, DCP1A, ARPC4-TTLL3, C2orf42, ABL2, JPH2, PAPOLA, USF1, MAN2C1, SERPINB11, MAP7D1, NSD3, WAC, DEPDC5, HIPK2, RETSAT, ZNF827, INPP4B, ANXA7, NFAT5, PRR12, TGIF1, POM121, KIAA1328, TSGA10, ZGRF1, TNKS, TNFSF9, CC2D1A, GLIS1, NKRF, BARD1, FIP1L1, CRB1, ZFPM1, KCNH5, HEY2, VAMP5, ABI3BP, NKX6-1, OLIG2, C12orf43, ZNF292, LMOD1, CREB3L2, SLAIN2, FMN2, MGAM, USP36, CD5, NHS, HDAC6, CLEC16A, SCN2A, CWC22, ARHGAP35, EP400, EIF3G, RNF225, CD109, FCGR2C, RPL28, BIRC6, EXO1, RBM20, KMT2A, TMEM132E, UBAP2, CDK2AP1, ZFC3H1, SETD2, SRRM1, BHLHE22, SSTR1, GJA4, TNRC6C, RNF25, STAC, PRDM1, CAMTA2, LMNB1, HIVEP3, FAM135B, ADAMTS7, ZNF608, DNTTIP2, NUFIP2, KCND3, NUP42, TLE3, ARID2, APBB2, MRPL35, PIAS3, NUP93, ZNF808, FCHO1, CYP4B1, UBE3C, RRP1B, REXO1, PIAS1, FILIP1L, DDHD1, MUC5B, LRRC4, SERPINA12, RSF1, ADRA2B, ZNF600, MAN2A2, BAZ1B, SOS2, GPSM3, MKNK2, ZFP92, SERPING1, COL17A1, ARHGEF11, CLIP2, SPRR3, CCDC86, PIKFYVE, RPAP2, EDC4, NCKIPSD, RAPGEF2, SMARCA4, ARHGAP10, SOX9, SBNO1, TBC1D5, AGAP1, RPRD2, CREB5, MUC6, NHSL2, SALL1, TMEM108, DNMT1, NUP153, YAP1, MLLT6, KRT12, BCO1, EGR3, USP28, MUC19, RARA, ZNF658, CEP44, IRAK4, ZFP64, SORBS1, ZFAND6, ZNF554, SLC2A4RG, MYO9A, LMNTD1, CLTCL1, BAZ2B, TMEM132A, MUC7, PSKH1, CD55, KIF26B, FASTK, PAK6, TMEM131L, SWT1, ONECUT3, COPB1, MEIOC, MTTP, ATF5, RBMX2, MAGEA2, PHACTR2, NFYA, FLRT2, ASXL3, JRKL, NHSL1, IL38, ANO8, ROR2, PPARGC1B, IL13, TEX15, NUP214, PHLDB1, TEP1, COL11A1, MUC16, WDR3, TRIB3, TBC1D10B, FPR3, GPR19, TLE1, SENP1, EXOC7, ZMYND8, CACNA1A, SBF2, MUC12, EPB41L3, NCOA6, MUC2, ZNF541, PGM2, IFFO2, LZTS2, ELP5, PHF8, SP4, TRIM24, TNR, MYOM1, TNRC18, HCN1, ALPK3, KIF23, RANBP2, BMPR2, ZBED4, PTPRG, HEG1, CREBBP, TNIK, RNF126, LYPD5, SH3PXD2A, FRS2, TUBGCP6, NCOA5, KDM2B, PPM1D, RGS7BP, POLH, SPEM1, JUNB, SNX30, LMNB2, ZBTB4, CCDC74B, EPHA4, CDK12, MKI67, ALDH6A1, CYP2C19, MAGI2, SSBP4, ATXN2, QSER1, C19orf47, TMEM131, RAB3IP, ZAN, ANK3, CRYBB1, TRPM7, EMCN, CEND1, TET1, POM121C, RRBP1, MGA, AHCTF1, MAML2, ABCF1, TMEM150A, VPS35L, MRGPRX1, DNAJC21, NOXO1, LRRC15, LAMP2, HIPK1, MCM9, WDR88, BPTF, TNK2, BMAL2, SACK1B, RPAP1, DDX10, GARNL3, SPAG9, ARHGAP17, SETX, PRRT4, MUC3B, NACA, CIART, HBS1L, NHSL3, KLF16, ICAM5, RTTN, KNSTRN, DOT1L, WIPI1, FOXB1, SLC9A5, SZT2, NFYC, CBX2, APC, SHOC2, ZNF793, RPTOR, HAVCR1, UBN2, MTUS2, CA13, TCP11L2, AGAP3, DOP1B, ATM, NUGGC, LPIN1, UBE4B, MEGF9, WDR13, TLE4, DAB1, CIROZ, SENP7, MFSD2B, DYRK4, AGAP2, PEAK1, SEMA4D, SYNPO, NMT2, AKIRIN2, RCOR3, SOX4, FNDC1, CCDC87, ATP8A1, ATXN7L1, THAP11, ZNF251, SCD, TSC2, RAD23B, LRRN4, TIGD3, CDKN2AIP, RELA, ATXN7, MLIP, BRCA1, PRR36, MAST3, ASAP1, SHC4, WASHC1, UGGT1, ZNF185, FGFRL1, KLF12, PARP9, ASXL2, AGMO, DPEP2, PHF2, EP300, NXF1, ARHGEF15, XKR4, PRKG1, UBAP2L, MED25, SUPT20H, STIL, FCGR2B, C20orf96, C10orf71, MRGPRD, STXBP5, S1PR5, PDZRN4, FLT3LG, ANKHD1, PANK2, NOS2, AFTPH, DIDO1, ATF1, CARF, SLC24A1, SH3BGRL3, MSGN1, ITCH, INO80E, LDLRAD3, MATR3, ALMS1, ARID3B, HOXA3, C2CD4A, ANKRD17, RALGAPA2, PLCL1, POGZ, AMPH, PAX9, PELI1, INHBE, CCDC74A, TMEM176A, IQCH, DRC5, PDCD6IP, GPHN, CASS4, ATN1, ACAD11, TLE2, CADPS, SNTG2, CCDC121, CAP1, FAM53B, NUMB, MYO5B, LTAP1, EVC, SCAF4, TBX1, TNFRSF8, STX5, KAT2A, PDZD2, SNAI1, FNDC3A, FRMD8, APEX2, PNN, LRTM3, CYP2C9, NAV3, FAM184A, EIF3H, TWNK, CBX4, STRA8, HECTD1, SEZ6L, MEIOSIN, CD164, ATRX, MBTPS1, BST2, HSPH1, MUC17, MAGEE1, SHROOM3, FAT1, MED15, SPECC1L, DLGAP4, PHC3, OPRPN, EPS8, UTP23, EMSY, SNCAIP, OCRL, PLCL2, MUC3A, CCDC160, ATF6, NFRKB, DHX37, TMEM190, WIPF2, KIAA0586, GRIN2A, PLEKHA7, DIAPH3, MAPK7, APELA, PTGIR, CCDC158, MYBL1, SGCZ, KIAA1217, FCGR1A, PIEZO2, PSD, EML4, CACNA1E, SH3BGRL, PTPN3, TENM2, TTC5, DOCK5, IRAK1, OXER1, POLD3, FLNA, TTN, NOL4L, CEP350, PCYT1A, HCN4, APOC3, DOCK11, MBD1, TBXT, PPP1R37, ANK2, VRK3, KANK4, GGN, GPR162, WDR76, ZNF598, RFX7, RAB26, WNK1, BRD10, USF3, TSC22D4, ITGAM, USP42, MGAM2, TPBG, WBP11, AMFR, HEATR4, SLC9A1, STON1, SRRM2, TOX, NEIL3, KLF10, SOX11, SAMD4A, APC2, SLITRK6, PSRC1, CEP250, TSC22D2, ITIH6, BTN3A3, NOC3L, PIBF1, SSC5D, MAP3K13, MITD1, ASXL1, LIPE, RASGRF1, MUC5AC, ANKRD13C, NLRC5, TICRR, PCYT1B, ADARB1, SCAP, EPN1, SZRD1, RAB11FIP1, DCLRE1B, DNAAF11, UBXN11, IVNS1ABP, POLK, FOXP2, NCKAP5, SRSF10, TAF4, CCNK, ZMAT1, FOXJ2, SPIDR, ESPL1, MEFV, TGM5, DOCK10

Column: 41598_2017_5960_MOESM4_ESM.xlsx-Supplementary_Table_4-Unnamed_141
Caption: kinase substrates from PhosphoSitePlus6, we generated high, medium and low stringency consensus motifs for 3**4**  Supplementary Table 4
Genes (24): TEC, HMCN1, SIGLEC10, BMX, UCK2, ABLIM1, MINK1, TRIM59, MID2, DEF6, BTK, NECTIN2, LCP2, CXCL16, PRKDC, PANX3, MAP4K4, PLCG1, ITK, ALG3, VPS13A, LRCH3, SPTAN1, HAVCR2

Column: 41598_2017_5960_MOESM4_ESM.xlsx-Supplementary_Table_4-Unnamed_142
Caption: kinase substrates from PhosphoSitePlus6, we generated high, medium and low stringency consensus motifs for 3**4**  Supplementary Table 4
Genes (6): STAT1, PTPN11, MAP3K15, MAP3K5, SH2B1, JAK1

Column: 41598_2017_5960_MOESM4_ESM.xlsx-Supplementary_Table_4-Unnamed_145
Caption: kinase substrates from PhosphoSitePlus6, we generated high, medium and low stringency consensus motifs for 3**4**  Supplementary Table 4
Genes (154): TMEM8B, IGSF9, MUC5AC, MLLT6, NUP214, RSBN1L, SIX2, NXF1, PHF14, PRDM6, ZNF541, DOCK7, PXK, WNK4, HDX, PACSIN3, EPAS1, CENPV, TRIM33, USP31, EPN1, SERTAD4, AHCTF1, FOXK2, FBXL6, TMEM245, TRIM28, TENT4A, ASTN2, DCLK2, MUC3B, UBQLN4, DUSP7, PDHX, SCAF1, TNFRSF25, SOX8, DUSP8, ZIC5, TBC1D4, KIF21A, LIX1L, PRDM2, KLF4, SEZ6L2, TNKS, CBARP, LMNTD2, SYN2, HS3ST4, WNT10A, PRR14, GP1BA, AMOT, HECTD4, ZFHX3, TMEM132A, ARHGAP31, NT5C1B, ZC3H4, CELSR1, IRS2, PLEKHA6, POGZ, ANKRD13D, RFX7, SH3KBP1, SNX30, SRCAP, FOXI3, TRPC1, DTX1, HUWE1, SHANK1, GPR62, BAZ2B, MAPK8, DOCK8, RLIM, MAMSTR, PPP1R18, CASKIN2, MAP7D1, ZNF526, FOXA2, AJM1, BICD2, FGF5, SYN1, EN1, ERFE, CPEB3, POLM, WIPF3, GYS1, ACR, ZNF653, HSPG2, C6orf132, PRKD2, ARMH3, MAP3K10, DBP, SYDE1, KLHL1, GBF1, KIFC2, ADRM1, NT5C1B-RDH14, CORO7, FOXA3, SHANK3, SMTN, PPP2R3A, PAN3, NYAP2, TSPOAP1, RGL2, SAMD1, ZMYND15, SRF, PPP1R37, TEF, DONSON, PIM2, CHRNA2, PCDH8, WIZ, HCN2, NOL4L, FAM181A, MAP1A, ATOH8, USP43, TP53, WNK1, ZBTB45, CCDC88C, THBD, PDXP, ZBTB4, PPP2R5B, KSR2, TNS1, NKX6-1, AGBL5, SACS, DRD4, KMT2D, RBM15B, SZT2, INHBB, PRR36, MUC16

Column: 41598_2017_5960_MOESM4_ESM.xlsx-Supplementary_Table_4-Unnamed_146
Caption: kinase substrates from PhosphoSitePlus6, we generated high, medium and low stringency consensus motifs for 3**4**  Supplementary Table 4
Genes (82): MAP3K10, KANK2, PRDM2, ZBTB4, WIZ, EN1, WDR33, TMEM245, AHCTF1, ARHGEF40, KLF16, SYNPO2L, FAM90A14, PHF21B, EPN1, ZNF541, DRD4, SYMPK, TRIM33, FAM90A9, C6orf132, MAP3K11, NFATC4, FAM90A23, TRPC1, ACR, CITED1, MYO15A, HOXB3, TAF6, PRR12, SLX4, SCAF1, HSPG2, PRKD2, MAPK9, FCRL6, NACA, UTF1, POU2F1, ZNF687, SOX4, IGSF9, FAM90A1, PODXL, VAX2, SIX2, COL27A1, KCNH4, PHACTR3, AGBL5, ARHGAP44, P3H3, KRTAP4-16, LDB3, SZT2, SFPQ, HDX, ZNF526, PPP1R37, ZDHHC18, HECTD4, MRTFA, FAM90A8, PPP2R5B, JMY, CENPV, PRR36, FAM90A7, SHANK1, FOXA2, MLLT6, ZMYND15, ADGRV1, PPP1R18, TMEM278, FAM90A10, PHACTR2, USP43, RNF214, TNKS, KLHL1

Column: 41598_2017_5960_MOESM4_ESM.xlsx-Supplementary_Table_4-Unnamed_148
Caption: kinase substrates from PhosphoSitePlus6, we generated high, medium and low stringency consensus motifs for 3**4**  Supplementary Table 4
Genes (130): ZHX1, MAP3K10, HCN2, BCL2L11, SYNPO2L, LRRK1, RNF214, TAMALIN, KMT2D, MSH4, PRRC2A, MCOLN1, SEMA6A, FSCB, UNC13A, PPP1R9B, ASTN2, SRCAP, SOS2, CIROZ, GPR179, SOX12, RFLNB, AHSG, MYCL, HHEX, TCF7L1, DCTN1, BIN2, SERTAD4, FOXA2, TICAM1, PUS1, WNK2, ADD2, GRAMD2B, OTOG, PIK3R2, BPTF, ELL, TNKS, ADARB2, GJA3, PCNX3, PLXNB1, NKX3-1, SPOCD1, FTHL17, XKR4, NEURL4, DPY19L4, C2CD5, DBP, ZNF367, ANK3, LAYN, SGIP1, TMEM158, TGFB1I1, KRTAP4-16, SULT4A1, LMTK3, MICALL1, JPT1, TMEM201, TP53, MAPK10, MACF1, ZC3H4, PRR36, TTN, NUP214, DTX3L, NCOR2, KIAA0319, HS3ST4, ZBTB45, MAGEE1, EHMT1, CHD8, BPIFB1, XPO6, KIF5C, SOX5, DUSP8, DOCK6, NYAP2, VWCE, SSRP1, ZNF385C, KCNH3, MNT, PPP1R18, KSR1, PLEKHN1, SCRIB, MYCN, MUC17, DMRTA1, WAC, TNRC6C, C4B, CLCN1, PACSIN3, CEBPE, IFFO1, KLHL17, PHRF1, C4A, TTBK1, SHC1, NBEAL1, DOCK7, DENND2B, NEURL1B, B3GALT4, SEM1, PWWP2A, ARHGAP33, APP, GUCY1A2, TASOR2, NDN, SPATA21, CCSER1, AGRN, TEX2, TNXB, TIGD5, KIF5B
